Gene lists read by software from the paper's tables and supplementary files (Rummagene). Names were converted to human gene symbols, whatever the organism studied; row order is not kept.

Genes (42): SIRT3, DRAXIN, SERP2, RSPH10B, CD79A, ZNF726, ALKBH2, DNAJB4, ADAM33, ARHGEF26, LGALS2, IPO5, ZNF14, FBLN5, CD27, IGLL5, PLCB1, TNFRSF17, SIAE, NPM2, FCER1A, CASP8, SMC2, DNASE1, IGFBP6, ADAMTSL3, RNF166, BDKRB1, ANKRD29, MT3, INHBE, PAQR7, BEND6, ADGRE3, CD1E, FRS3, PRIMPOL, DIPK1B, HIGD1B, MAP3K15, COL17A1, ZFP82
Column: 41392_2023_1511_MOESM2_ESM.xlsx-E6b_Regulatory_unit_top_genes-Unnamed_1881
Caption: to various clusters using well-established sets of marker genes (Fig. 3c and Supplementary Data **1**)  Supplementary Data 1

Genes (43): RMI2, ADAM8, PTCH2, SIGLEC9, PPP2R3B, WDHD1, METAP1, PLXNA4, PCNA, ELANE, ZNF630, HAUS5, MCM6, HDAC4, MCM5, E2F3, FRS3, CDCA7, CCNE2, LOXL1, PRF1, MCM3, SLC25A17, BRCA1, MC1R, TFAP4, MARVELD1, TUBA4A, RAD54L, DMC1, NASP, AADAC, LRRC14, SACK1E, CENPH, TPRG1, SPTLC3, TRPC6, ROM1, GLI2, ALDH1A3, NPNT, CLEC10A
Column: 41392_2023_1511_MOESM2_ESM.xlsx-E6b_Regulatory_unit_top_genes-Unnamed_1882
Caption: to various clusters using well-established sets of marker genes (Fig. 3c and Supplementary Data **1**)  Supplementary Data 1

Genes (36): SFXN5, SGCB, MUC5B, EIF2B3, ADGRL2, FAM124A, TRPS1, JADE1, PCDHB13, KANSL2, POU2F3, HMGCS2, EDN3, CCDC167, TCTA, SPR, FXN, ETV1, SMTN, TNFAIP3, NUFIP1, CIB2, APAF1, MUC2, BBS2, ACVR1, TCEAL2, B4GALT7, PCDHB14, DHRS12, FAM184B, THAP12, HSF4, TATDN3, RBBP8NL, TBC1D2B
Column: 41392_2023_1511_MOESM2_ESM.xlsx-E6b_Regulatory_unit_top_genes-Unnamed_1883
Caption: to various clusters using well-established sets of marker genes (Fig. 3c and Supplementary Data **1**)  Supplementary Data 1

Genes (37): GDF15, NR1D1, SNX21, FNDC3A, COPZ2, IRF2BP1, RPTN, TM9SF1, PCSK1N, TBC1D22B, STEAP2, SLC25A18, ATF3, PLD1, NECAB3, PTPDC1, ASNS, JUNB, ZNF644, NRARP, SIX5, CIART, ARAP3, RBM41, GADD45B, MYEOV, ZNF57, FOXA2, ORC5, FOXJ2, RBM34, CLEC18A, CXorf38, AMPD2, IER2, MLLT3, NMUR1
Column: 41392_2023_1511_MOESM2_ESM.xlsx-E6b_Regulatory_unit_top_genes-Unnamed_1884
Caption: to various clusters using well-established sets of marker genes (Fig. 3c and Supplementary Data **1**)  Supplementary Data 1

Genes (38): SPICE1, TERF2, BABAM2, PTGS1, SLC9A2, PLG, PWP2, ANKRD2, ZNF517, TAC4, KRT4, CACNB3, MINDY3, SLC6A7, DIPK1B, LRG1, PIP4P2, DOT1L, BICRA, FKBP14, CD69, SLC25A43, ANO4, RBMS3, CLCNKB, MAPK12, TPCN2, SVEP1, PRB2, UPK3A, CYP4V2, PRKAB2, SYDE2, TEX10, C1orf141, ADAMTS4, CLUL1, TLDC2
Column: 41392_2023_1511_MOESM2_ESM.xlsx-E6b_Regulatory_unit_top_genes-Unnamed_1885
Caption: to various clusters using well-established sets of marker genes (Fig. 3c and Supplementary Data **1**)  Supplementary Data 1

Genes (38): SLC35H1, KIF26A, TSPYL2, NAB2, IPMK, FOLR2, SELL, SMPD3, ZSWIM5, MAP2K3, RHCE, COG2, TNNC2, LANCL1, RFX7, MTMR1, PRAG1, FAM13B, GPR65, GPR153, KICS2, CXCL14, INPP5B, ZBTB14, TMEM209, PTX3, CEP170, RASGRP4, SV2C, RAB11FIP5, CD69, ZNF860, ADAMTSL5, UBA6, TRAPPC12, HINFP, PANK1, MLLT3
Column: 41392_2023_1511_MOESM2_ESM.xlsx-E6b_Regulatory_unit_top_genes-Unnamed_1886
Caption: to various clusters using well-established sets of marker genes (Fig. 3c and Supplementary Data **1**)  Supplementary Data 1

Genes (37): AGL, GAB3, SCARF2, VARS1, KALRN, CCZ1B, INMT, GTPBP10, DORIP1, SOX5, TAC3, SMYD5, PHF2, MYOC, GPRASP3, RLF, METTL3, CPEB3, MCM8, CDCA5, SEC24B, ZNF853, DENND4A, RAPGEF1, SLC12A8, PRR22, LRRN4CL, EMILIN1, ABCC4, MED20, ZNF43, RNF121, CDK20, ZSWIM8, BOLA1, L3MBTL1, SCN4B
Column: 41392_2023_1511_MOESM2_ESM.xlsx-E6b_Regulatory_unit_top_genes-Unnamed_1887
Caption: to various clusters using well-established sets of marker genes (Fig. 3c and Supplementary Data **1**)  Supplementary Data 1

Genes (35): TTC9C, PRX, ELAPOR2, ABHD6, RANBP10, MT3, DENND1A, PHETA2, TXNDC11, SHH, MPHOSPH10, GP9, KDM3B, ZNF704, TMEM205, ZNF254, UBAP2L, NDUFAF1, AATF, FAM20A, FMO3, IL26, NSFL1C, DMRT3, NOTO, FAM222A, EPHX3, HCN3, KCNJ2, SLC5A1, RHEBL1, NIPSNAP1, PNMA8A, TBL3, RIMOC1
Column: 41392_2023_1511_MOESM2_ESM.xlsx-E6b_Regulatory_unit_top_genes-Unnamed_1888
Caption: to various clusters using well-established sets of marker genes (Fig. 3c and Supplementary Data **1**)  Supplementary Data 1

Genes (44): BIRC7, MPP1, B3GLCT, CDC6, CHIT1, SYCE1, AP1S2, IGSF6, LYZ, CPE, GPR155, GGT5, ACSL6, BRAT1, TAGLN, KIFC1, SYNM, HAUS8, PLAC9, SLC35G1, OGN, WNT10A, CCL3, DACT1, ADGRF5, CENPO, FBXO6, RASD2, ADARB2, GAS6, MBTD1, MFAP5, CHI3L1, HAMP, DUSP28, RASSF4, ACTR3B, CCL3L1, ORM1, PIK3CD, TPM2, CEACAM7, APOC4, NRG2
Column: 41392_2023_1511_MOESM2_ESM.xlsx-E6b_Regulatory_unit_top_genes-Unnamed_1889
Caption: to various clusters using well-established sets of marker genes (Fig. 3c and Supplementary Data **1**)  Supplementary Data 1

Genes (43): CCL23, VSIG4, ABCF3, TESK1, VAV1, SCRN3, DNAJB12, GDAP1, RASGRF2, DIPK1A, ASCL3, MESD, HP, UBD, TMEM100, ATP6V1C2, TNNT2, SLC49A3, DOLK, TFPI2, ZNF547, CALML3, ECD, MID1IP1, KISS1, TYW1, TDRD12, PCDHB10, SLC38A5, ERMAP, NMUR1, ENPP2, FGFBP1, PTPRB, MICU1, GLS2, LILRA2, LHPP, PCED1B, SYNE4, CALCRL, FOXRED2, GLIPR1
Column: 41392_2023_1511_MOESM2_ESM.xlsx-E6b_Regulatory_unit_top_genes-Unnamed_1890
Caption: to various clusters using well-established sets of marker genes (Fig. 3c and Supplementary Data **1**)  Supplementary Data 1

Genes (36): CEP295, SYDE1, SHISA9, SEMA4D, GABRA1, CDC42EP1, SH2D2A, C17orf58, RAC3, ZNF718, ZNF468, VIP, ZNF879, FIZ1, DNAJC14, ELK1, F8A1, COL13A1, SLAMF7, SLC26A11, MYOM2, PPP1R16B, DOCK1, MED6, GEMIN8, ZNF717, SGF29, TEDC2, SPRED2, CD101, DYM, PRR5L, SCNN1G, CYP26A1, ELFN1, GDF10
Column: 41392_2023_1511_MOESM2_ESM.xlsx-E6b_Regulatory_unit_top_genes-Unnamed_1891
Caption: to various clusters using well-established sets of marker genes (Fig. 3c and Supplementary Data **1**)  Supplementary Data 1

Genes (30): AGBL4, TRRAP, PIM2, RASIP1, GALC, RNF123, POTEJ, TTLL6, KCNQ2, TTC13, SH2D3C, SCML2, KLHL13, LYPD6, IFITM3, TMEM270, C1orf198, ZSCAN1, PLA2G2A, ERMN, NOS3, MT2A, DEPDC1B, CXCR3, ZNF576, XYLB, MORN3, RBM12, PDE10A, JPH1
Column: 41392_2023_1511_MOESM2_ESM.xlsx-E6b_Regulatory_unit_top_genes-Unnamed_1892
Caption: to various clusters using well-established sets of marker genes (Fig. 3c and Supplementary Data **1**)  Supplementary Data 1

Genes (42): NMNAT3, PUM3, ANAPC10, ZNF852, TMEM47, TAF13, UFSP2, CHORDC1, RASSF2, ZBED8, ZNF232, SPATS2, XYLB, SUSD1, SRRT, S100PBP, NUCLEOLIN, CASTOR1, PSMC3IP, L2HGDH, MRM3, PLD6, COIL, PDE6B, WDR44, CPAP, GTPBP4, WASHC2C, DNASE1L3, XRCC4, SLC4A3, OXCT1, GSKIP, BRD8, NTRK2, SMC5, PCDHB14, C11orf71, SNRNP48, MED19, ZNF883, TIMM22
Column: 41392_2023_1511_MOESM2_ESM.xlsx-E6b_Regulatory_unit_top_genes-Unnamed_1893
Caption: to various clusters using well-established sets of marker genes (Fig. 3c and Supplementary Data **1**)  Supplementary Data 1

Genes (43): RNF180, RASA1, NMB, PPIL1, GRP, OR6N1, FOXA2, ACSL4, NTRK1, RIMS1, AMIGO2, ABHD13, BMP4, GPHRA, VSTM4, STOM, MBIP, TIGD6, CYP4Z1, ZDHHC19, ALG9, HMGCS1, AR, SGSM1, ZNF560, AGFG1, ATP2C2, UTP20, RWDD2B, SCARF2, ZMYND15, ABRAXAS2, LTB, KICS2, PARP15, ING4, PMS1, POFUT4, C6, SLC4A7, TEP1, SH3BGRL2, PTCHD3
Column: 41392_2023_1511_MOESM2_ESM.xlsx-E6b_Regulatory_unit_top_genes-Unnamed_1894
Caption: to various clusters using well-established sets of marker genes (Fig. 3c and Supplementary Data **1**)  Supplementary Data 1

Genes (47): RFC5, B4GALT2, PUSL1, ZNF684, TRMT10A, RUSF1, NCALD, FBXW8, STK25, NT5C3B, IRF9, PPP1R12B, FAM13C, BRPF1, TMEM178A, ZFP41, TSKU, CD151, ZKSCAN2, NSUN4, SH2D1A, IL3RA, NAT10, UBTF, TFF1, PLCXD2, CARF, RWDD4, GPC3, SGK3, KLHDC4, NUDT18, STAC2, AGGF1, OSM, CXCL5, HHAT, CHD7, MEMO1, TADA1, GAS6, DPH7, TTL, CPSF2, CNST, MBNL3, ZNF43
Column: 41392_2023_1511_MOESM2_ESM.xlsx-E6b_Regulatory_unit_top_genes-Unnamed_1895
Caption: to various clusters using well-established sets of marker genes (Fig. 3c and Supplementary Data **1**)  Supplementary Data 1

Genes (42): GATAD1, TSHZ3, CLSPN, PUDP, TAGLN3, SMG6, MIEF2, POSTN, MDM4, WWC1, RBM24, SNIP1, CLDN9, FAM89A, TTLL1, TSPAN11, GSTM5, FLCN, FARP1, TRIM41, USP32, ANO8, RNPC3, POLB, ITGA8, MATCAP1, DRG2, NCKAP5L, RPGR, ZNF280C, USP21, GMEB1, IL34, ATPAF1, ZNF141, TSPOAP1, ZNF493, PKN1, PNLDC1, CDH6, NEK8, WDR89
Column: 41392_2023_1511_MOESM2_ESM.xlsx-E6b_Regulatory_unit_top_genes-Unnamed_1896
Caption: to various clusters using well-established sets of marker genes (Fig. 3c and Supplementary Data **1**)  Supplementary Data 1

Genes (41): UBR1, USP36, ZNF576, SRARP, TAFA2, MUTYH, OXNAD1, H1-4, DDX19B, E2F1, ZFYVE1, TSHZ1, WNT2B, RBMX2, ZNF43, NUDCD1, ADCY1, SRRM3, RHCE, SHISA2, TOMM40L, ZNF551, QNG1, ZNF721, C1orf53, CLK4, CTIF, PGAM2, NUP43, TMEM161B, SRRD, CHST14, CLCN5, ABI3BP, BBS12, PLCD1, ITPKB, POFUT4, MACF1, FHDC1, DPP9
Column: 41392_2023_1511_MOESM2_ESM.xlsx-E6b_Regulatory_unit_top_genes-Unnamed_1897
Caption: to various clusters using well-established sets of marker genes (Fig. 3c and Supplementary Data **1**)  Supplementary Data 1

Genes (39): MGP, SLC12A5, CARD8, TMEM168, NBPF1, SHE, OGN, ACTA1, PHF21A, NCKAP5, CLUL1, ART5, LIPA, HAUS5, CUL9, ZNF107, TNF, KCNJ5, IFIT1, ITGA8, DNAJC5B, TEX30, XG, FKTN, ZFY, KIF7, TMEM182, CCL15, CHP2, POFUT4, SNIP1, PDGFA, RBPJ, RNF125, WFIKKN2, ZNF626, DPH6, GRID1, FBXL19
Column: 41392_2023_1511_MOESM2_ESM.xlsx-E6b_Regulatory_unit_top_genes-Unnamed_1898
Caption: to various clusters using well-established sets of marker genes (Fig. 3c and Supplementary Data **1**)  Supplementary Data 1

Genes (49): EVA1B, AP5B1, ATP11A, MARVELD1, ARHGEF10L, HK2, CAP1, OXSR1, VPS37C, MCL1, OGFR, MTPN, BICD2, SUN2, RIPOR1, ANGEL1, LRG1, TRIM22, GOLGA7, ZMYM6, MX2, PREP, ARHGAP30, MAFB, ZBTB3, ARHGEF2, TMSB4X, MYD88, CCDC71L, GPX1, STAT2, UNC13D, GCNT1, VAMP3, MOSPD2, RNF149, AGFG1, IFIT2, CDC42EP3, PIM1, CMPK2, ADAMTSL4, RIPK4, PICALM, ZYX, USPL1, TMSB10, IGF1, KCNA3
Column: 41392_2023_1511_MOESM2_ESM.xlsx-E6b_Regulatory_unit_top_genes-Unnamed_1899
Caption: to various clusters using well-established sets of marker genes (Fig. 3c and Supplementary Data **1**)  Supplementary Data 1

Genes (45): GLIPR1L2, SPOPL, TUBB2B, SCARF2, INTS13, ZNF202, MAP3K5, ARHGAP12, XCL1, CC2D1B, CCDC127, NUP88, CTSL, ADAMTSL3, SEMA6B, FCSK, STYK1, CPQ, CD163, FER, PZP, PARD6G, LRRC8B, PIGA, ADRA2A, TMEM198, PIGB, TMTC2, MAP3K12, TLDC2, MYPOP, RNASE3, SLC16A6, FST, CPPED1, ABCA12, GCFC2, ZNF347, HEXB, GTPBP3, DNMBP, LAMC2, AMMECR1L, STAT5B, SYCE3
Column: 41392_2023_1511_MOESM2_ESM.xlsx-E6b_Regulatory_unit_top_genes-Unnamed_1900
Caption: to various clusters using well-established sets of marker genes (Fig. 3c and Supplementary Data **1**)  Supplementary Data 1

Genes (39): DEF6, MDFI, HAUS4, PCYT1B, IGFBP6, EPHA4, TPK1, ERO1B, GALT, CA6, HTN1, TIGD1, PPP2R2B, ALOX12B, CHRM1, AVIL, TIGD2, TLE3, LIPJ, TMEM45A, DNAAF5, MTCL2, FBXO27, PIK3CB, ARMH3, TTLL6, C2orf42, TMEM38A, RBP1, MYL5, BCL2, GLI3, PAK1IP1, SGK3, CPM, CCDC174, RNF17, UBR4, CDIN1
Column: 41392_2023_1511_MOESM2_ESM.xlsx-E6b_Regulatory_unit_top_genes-Unnamed_1901
Caption: to various clusters using well-established sets of marker genes (Fig. 3c and Supplementary Data **1**)  Supplementary Data 1

Genes (44): CAVIN3, PPP1R1C, C15orf61, CD83, MACO1, TBC1D30, TMEM141, ACTR1B, ZNF563, SGO2, TIGD1, CDC42EP5, GTPBP6, ZNF566, RPS6KB2, COL12A1, OPHN1, MUC5AC, SLC25A12, TCEA3, PSRC1, COL1A2, HMG20B, COL3A1, JTB, EEFSEC, KRT16, AACS, UGT1A8, POSTN, CCDC3, RRBP1, RNF126, LIN52, YIPF5, SPARC, MAZ, R3HCC1, EMC10, POLR3C, TAF15, TMEM74B, FTSJ1, TNFSF13B
Column: 41392_2023_1511_MOESM2_ESM.xlsx-E6b_Regulatory_unit_top_genes-Unnamed_1902
Caption: to various clusters using well-established sets of marker genes (Fig. 3c and Supplementary Data **1**)  Supplementary Data 1

Genes (37): STAC, PLCXD2, PLN, NBPF11, PCNX2, RBFOX2, CPS1, FADS3, NRGN, NCKIPSD, DOCK1, ZNF195, E2F8, C4orf46, PRDM5, ZNF479, MCOLN3, TGFB3, CASP3, UPB1, CBS, INAFM2, TMA16, RTN1, FGFBP2, RGS5, TMEM143, NEB, MECR, UCK2, CTSF, C11orf71, PDGFC, MTG1, NDUFAF7, PI4KA, SFTA2
Column: 41392_2023_1511_MOESM2_ESM.xlsx-E6b_Regulatory_unit_top_genes-Unnamed_1903
Caption: to various clusters using well-established sets of marker genes (Fig. 3c and Supplementary Data **1**)  Supplementary Data 1

Genes (44): THSD4, ITGA7, INSR, KPNA7, SPINK2, THOP1, ATP12A, ALDH3A1, SMPDL3A, PDZK1IP1, ZNF783, CEP57, KRT17, MALSU1, SLC4A8, BOC, ISL1, ACOX3, POP1, HLA-G, GRP, TUBB2A, CCL26, FMO4, DSN1, SLC13A3, SAA1, CDCA8, ADCK5, PIP, SLC34A1, RGS5, COXFA4L3, PYGM, HOXB5, TARS1, BST2, LEAP2, DUOXA2, WNT10A, TUBB2B, PRIM1, ZNF581, HIF3A
Column: 41392_2023_1511_MOESM2_ESM.xlsx-E6b_Regulatory_unit_top_genes-Unnamed_1904
Caption: to various clusters using well-established sets of marker genes (Fig. 3c and Supplementary Data **1**)  Supplementary Data 1

Genes (39): FBXO41, AASS, ZNF513, CKMT1A, KLHL42, FAM177B, LGALS9C, NDUFAF7, ADAT2, PRDM15, TECPR1, KLHL25, PCMTD2, TRIM25, ZNF212, HAUS5, MESP2, CYP4V2, ZRANB1, MAPK14, SENP5, KLF8, CIDEB, WDR37, SPIRE2, ELF5, FCHSD2, PCNX2, TSR1, ZC3H3, METRNL, CIDEC, HPDL, CACNB3, ERCC2, TBC1D24, NANP, C12orf56, CLK2
Column: 41392_2023_1511_MOESM2_ESM.xlsx-E6b_Regulatory_unit_top_genes-Unnamed_1905
Caption: to various clusters using well-established sets of marker genes (Fig. 3c and Supplementary Data **1**)  Supplementary Data 1

Genes (47): STX3, GSTA4, GARIN5A, PKP1, SERPINB13, PLCD3, EGFR, NUCLEOLIN, S100A16, SEMA4G, PLEKHH3, FAM162A, ZNF362, NECTIN1, DAPL1, FRMD6, EVPLL, PERP, SFN, TNS4, ZFP64, MRTFA, SNX31, AQP3, CSTA, SOX7, EFNA1, ATP1B3, EPHB4, HSPB1, TXN, THAP4, LAD1, S100A8, FCER1A, LY6G6C, STX1A, BMP7, KRT5, FAT2, FGFR3, ALOX15B, S100A9, RAET1G, DSC3, CALML3, PYCARD
Column: 41392_2023_1511_MOESM2_ESM.xlsx-E6b_Regulatory_unit_top_genes-Unnamed_1906
Caption: to various clusters using well-established sets of marker genes (Fig. 3c and Supplementary Data **1**)  Supplementary Data 1

Genes (34): IP6K1, SLC16A13, MORC2, PLK1, DIO1, COL3A1, PPP1R16B, VNN1, TRMT9B, TMEM86A, ARL17A, PIERCE2, ATE1, CLCA2, ZDHHC11B, MAVS, SEMA6A, DBF4B, FSCN1, HNRNPU, FAM117A, CISH, FMN2, BCL11B, TENT4A, CSMD1, C2orf92, FUT4, TET3, KLHL21, CHMP6, NARF, RTKN2, ADAM12
Column: 41392_2023_1511_MOESM2_ESM.xlsx-E6b_Regulatory_unit_top_genes-Unnamed_1907
Caption: to various clusters using well-established sets of marker genes (Fig. 3c and Supplementary Data **1**)  Supplementary Data 1

Genes (41): NTS, DRAXIN, GATA1, ENPP2, UTY, MYT1L, PLEKHD1, GNLY, ATAD2, CNOT6, ST7L, CENPO, IGFBP6, CD40LG, TMSB15A, LRP4, DNM3, ACAT2, LMNB2, NLRP12, EED, SMG9, PRDM11, C19orf81, CATSPERG, CCDC51, MBIP, ZNF367, BMP7, IFI35, NACA2, CDCA4, HMMR, C1QTNF2, PSRC1, NDC80, IFIT2, MMP10, CIP2A, KLHL32, PRIM1
Column: 41392_2023_1511_MOESM2_ESM.xlsx-E6b_Regulatory_unit_top_genes-Unnamed_1908
Caption: to various clusters using well-established sets of marker genes (Fig. 3c and Supplementary Data **1**)  Supplementary Data 1

Genes (36): PLB1, DACH1, POLR3E, MRM3, TRAF6, NEK3, YJU2, TXLNB, GABRD, INTS6L, ITGA4, CD274, TCF21, SMIM29, BCL9, CATSPERE, IFNLR1, RIN1, AHNAK2, SERPINB1, MPV17L2, FBXL22, DHX37, ACD, ITGB6, PAMR1, CHST15, MAMDC2, BCL2L15, ZNF134, ROBO2, NID1, ZNF43, RPP25, CYP24A1, ZNF367
Column: 41392_2023_1511_MOESM2_ESM.xlsx-E6b_Regulatory_unit_top_genes-Unnamed_1909
Caption: to various clusters using well-established sets of marker genes (Fig. 3c and Supplementary Data **1**)  Supplementary Data 1

Genes (40): RNF17, CD200R1, DCAF15, LANCL1, POLR1G, RASA2, MAGED2, UBOX5, FAM124B, SYT13, PSTK, ERLIN1, LYSMD1, EEFSEC, KRT8, TEFM, SERPINI1, FAM114A1, MPPED1, NRAP, THAP2, C1orf226, SEC31B, CCNYL1, RIGI, ENTPD3, ACKR3, CACNA1D, C19orf73, AP3M1, VXN, TEKT3, CYP26A1, ATP6V1G3, PPP3CB, ZNF605, CHPF2, ARSJ, PLCXD2, PYROXD2
Column: 41392_2023_1511_MOESM2_ESM.xlsx-E6b_Regulatory_unit_top_genes-Unnamed_1910
Caption: to various clusters using well-established sets of marker genes (Fig. 3c and Supplementary Data **1**)  Supplementary Data 1

Genes (46): NACC2, STAG2, TRAPPC9, KRIT1, TCF7, MYBL2, ABCB1, ARHGAP44, RAB38, SARM1, PTPRF, AQP3, IL36G, CRNKL1, POLR3A, S100A2, MED15, CBFB, CNOT1, FOXJ2, LIN7B, NSUN4, PPP5C, EIF4G2, ZNF516, CYP4F11, SYNE3, HERC2, UBA1, DYNC1H1, TTC7B, OSBP, QNG1, SIK3, TUBA1C, TASP1, ANKRD46, FOXK2, SERPINB2, ZFP90, CCDC77, KDM4A, KLF16, UBE2S, TTL, CXCL1
Column: 41392_2023_1511_MOESM2_ESM.xlsx-E6b_Regulatory_unit_top_genes-Unnamed_1911
Caption: to various clusters using well-established sets of marker genes (Fig. 3c and Supplementary Data **1**)  Supplementary Data 1

Genes (46): LMBRD1, PDE8A, CYB561D1, ZNF699, SETX, EME2, RAD18, ZNF550, ITGB2, SLC20A2, TOPORS, PMS2, FBXO41, LRFN3, MREG, ZFYVE1, CDCP1, CCNYL1, ACTR5, LILRB2, TRPS1, CYP4B1, NAA16, EIF3C, STAT6, RCC1L, CLEC16A, PCDH9, TRPC6, PTDSS1, CAMKK2, ZNF184, SLC2A13, OTUD6B, EP300, SZT2, TNRC6C, RAB31, CSNK1E, NXF1, ZNF689, CAAP1, OBSCN, ATP13A1, R3HCC1L, FASN
Column: 41392_2023_1511_MOESM2_ESM.xlsx-E6b_Regulatory_unit_top_genes-Unnamed_1912
Caption: to various clusters using well-established sets of marker genes (Fig. 3c and Supplementary Data **1**)  Supplementary Data 1

Genes (32): ENTR1, TASOR2, REPS2, LMBR1, CCDC7, ARHGEF33, MDM4, VPS45, ZPBP2, SHISA4, SLC25A22, C19orf18, GKAP1, OBSL1, EEF1AKMT3, RYR1, IAPP, RHBDD1, MLC1, ZNF35, PABIR3, ZNF418, CYB561D2, GPR75-ASB3, CD200R1L, NPL, MAGIX, ZC3H8, VIPR1, KSR1, KIF2A, TENT5B
Column: 41392_2023_1511_MOESM2_ESM.xlsx-E6b_Regulatory_unit_top_genes-Unnamed_1913
Caption: to various clusters using well-established sets of marker genes (Fig. 3c and Supplementary Data **1**)  Supplementary Data 1

Genes (39): DENND1C, LAMB4, GLMN, MSLN, GPX2, FDCSP, CRHR1, CDON, LRRC75A, CBS, C12orf43, SERPINA6, EXTL3, GLT1D1, CD69, ICAM1, NCKIPSD, ALDH4A1, RMP64, CD200, TMCO2, ARHGAP31, RGS1, CEP41, CCL4, LAMC3, COMP, GCFC2, HP, QTGAL, GDA, LDHD, IL12RB1, ZNF479, SAA1, OLIG2, AKR1B1, TGM1, CLEC12A
Column: 41392_2023_1511_MOESM2_ESM.xlsx-E6b_Regulatory_unit_top_genes-Unnamed_1914
Caption: to various clusters using well-established sets of marker genes (Fig. 3c and Supplementary Data **1**)  Supplementary Data 1

Genes (40): SAMD3, PUS7L, MACROH2A2, SPARC, ZNF551, CHADL, NUP85, CCNE2, MTX3, THBS4, AARS1, EIF2B2, RNGTT, SLC9A7, POSTN, ZNF79, COL5A2, CDK4, ALOX15B, ZRANB3, ZNF564, PADI2, EEFSEC, ARHGAP42, NIPA1, EPPK1, BMPR1A, FUT8, HOOK3, DEPP1, FN3KRP, SLC46A1, SLC7A6OS, QSOX2, MCM6, MT1G, EEF1AKMT2, METTL18, CHRNA6, ACAD10
Column: 41392_2023_1511_MOESM2_ESM.xlsx-E6b_Regulatory_unit_top_genes-Unnamed_1915
Caption: to various clusters using well-established sets of marker genes (Fig. 3c and Supplementary Data **1**)  Supplementary Data 1

Genes (44): DNAJC30, MCOLN2, FHL3, ITGA4, NOS3, RNASE6, LGALS2, CST3, VAV2, OBSL1, RGS18, FGF13, COL6A2, CHMP6, KRT1, ZNF331, CFAP47, KRT23, JARID2, CFH, ZNF300, CLEC4A, B4GALNT3, ZNF710, BPIFB2, TMEM167B, CACNA2D3, AIF1L, PGF, RALGPS2, DHRS9, ZNF559, EXOC3L2, PRMT2, TRIM31, GPR183, H1-2, FCER1A, CLEC9A, PLEKHA6, HLA-DPB1, DOCK9, LILRA1, CCR2
Column: 41392_2023_1511_MOESM2_ESM.xlsx-E6b_Regulatory_unit_top_genes-Unnamed_1916
Caption: to various clusters using well-established sets of marker genes (Fig. 3c and Supplementary Data **1**)  Supplementary Data 1

Genes (42): CA5B, CCL20, SPRR2A, HPGD, ZFHX2, TMEM121, FTO, B3GAT1, FGF7, SS18, EXOSC10, KDM8, ANKMY1, DUOXA2, RNF39, PSPH, TMEM270, ENO2, SLC12A6, TTC22, DUSP5, DIXDC1, EPHX3, ZNF653, ERF, SH2D6, GBA1, UNC13D, AP5Z1, STRC, GIMAP5, C15orf62, HMGCR, IDO1, NRF1, HEPH, CDK2AP2, VWA1, FBXO46, KCNB1, EVA1B, ARHGAP27
Column: 41392_2023_1511_MOESM2_ESM.xlsx-E6b_Regulatory_unit_top_genes-Unnamed_1917
Caption: to various clusters using well-established sets of marker genes (Fig. 3c and Supplementary Data **1**)  Supplementary Data 1

Genes (40): SIMC1, PDGFRA, SULT1E1, GSTM2, CLC, CD300LF, AMY2B, PHTF2, TSPAN32, HPS5, FGFR4, TMEM178A, PRKAB2, AKT3, ADPRH, MARCKS, TBX6, ENOX1, ZNF691, SSUH2, CNNM1, SLC46A2, TIGD5, ANKRD35, TBX19, CLSTN2, GPR135, ZBTB2, BRDT, ATXN7L1, TRMT1L, KIF15, CRISPLD2, KLRC2, KIF26A, MTRR, CDCA7L, BLOC1S3, PIK3R6, S100Z
Column: 41392_2023_1511_MOESM2_ESM.xlsx-E6b_Regulatory_unit_top_genes-Unnamed_1918
Caption: to various clusters using well-established sets of marker genes (Fig. 3c and Supplementary Data **1**)  Supplementary Data 1

Genes (47): LRRC37A3, ADCY4, ODAM, HCAR3, FOXN1, USP19, KLRC1, SIAH3, APBA3, BLM, NFYB, CAMK4, NUDCD1, ABCD4, MFAP2, ADARB2, GNG2, PRICKLE3, ZNF174, HABP4, C1orf159, HLA-G, DDX3Y, HTR1D, A2M, DENND1C, SAMD5, BRPF1, CERKL, MAPK12, GATC, F8A1, RFX7, POSTN, MAMDC2, GFI1, ERO1A, RUBCN, TF, PAFAH2, BATF2, S100A2, PGGT1B, ENTPD3, COL1A2, ANXA9, ANLN
Column: 41392_2023_1511_MOESM2_ESM.xlsx-E6b_Regulatory_unit_top_genes-Unnamed_1919
Caption: to various clusters using well-established sets of marker genes (Fig. 3c and Supplementary Data **1**)  Supplementary Data 1

Genes (45): POU2F3, IL33R, LARGE2, S100A16, NHERF2, PHOSPHO2, GANC, TEFM, SERPINB5, GJB5, KALRN, PTGR3, MYBL2, RNGTT, LAD1, ZFTA, S100A14, PLEK, SOD3, SCN3A, SLC28A3, KRT16, SACS, ERP27, EDN1, CHFR, DSG3, IL36G, ZNF777, RAB38, SPRING1, N4BP2L1, OVOL1, ZNF680, ARFGAP1, SEC24D, EXD2, FKBP14, S100A2, CDK5R1, SIAH2, RIC8B, GOLGA6L4, CD96, ARTN
Column: 41392_2023_1511_MOESM2_ESM.xlsx-E6b_Regulatory_unit_top_genes-Unnamed_1920
Caption: to various clusters using well-established sets of marker genes (Fig. 3c and Supplementary Data **1**)  Supplementary Data 1

Genes (48): NKRF, XRCC4, RBM45, PSMC3IP, TRPM2, SLAMF6, TMEM242, CD9, NFE2L2, DGCR6, MRM3, MED19, IL19, COL8A1, ANXA1, NUDT16L1, ZCWPW2, NPTXR, ADGRG2, FYN, MGST2, ATIC, MILR1, ABHD10, BUB1, ATP6V0D1, RSPH10B2, CHORDC1, EMILIN1, SMC5, ZFP30, WASHC2C, PUS7L, DNTTIP1, BCHE, FAM20C, TXN, BTBD10, CYTH2, PDCL3, ABCF1, CEP85, COIL, SLC25A19, GTPBP4, AKR1B10, NRG4, CSTA
Column: 41392_2023_1511_MOESM2_ESM.xlsx-E6b_Regulatory_unit_top_genes-Unnamed_1921
Caption: to various clusters using well-established sets of marker genes (Fig. 3c and Supplementary Data **1**)  Supplementary Data 1

Genes (36): FBXO36, PIK3CG, MACROD2, SKIC2, CDC6, GALK2, ARNT, LUC7L, FXYD1, RSPH10B, NEXMIF, IFI27L1, BBS12, RAB3A, NAT1, NTS, FGF7, TIPARP, KIF17, GATA2, ANGPTL5, TIGD4, TSPAN5, RUBCNL, BMP7, HELQ, SERPINB9, NMUR1, PEX11A, HOXB3, GLCCI1, EDN3, MRTFA, MYNN, CCDC71, TUBE1
Column: 41392_2023_1511_MOESM2_ESM.xlsx-E6b_Regulatory_unit_top_genes-Unnamed_1922
Caption: to various clusters using well-established sets of marker genes (Fig. 3c and Supplementary Data **1**)  Supplementary Data 1

Genes (41): ZNF790, TRPS1, ZBTB46, KIF13A, USP12, LEMD3, EIF4E3, SLC39A14, ATF7IP, CDCA7, ERMARD, ZNF594, KIAA1549, AVIL, FXYD2, KRT79, UNG, CNGA1, EPG5, RBM10, TNFAIP6, APOL4, LTB4R, HSPBAP1, PPP3R1, CLCN6, CEP135, PXN, TFDP1, NEURL4, FAM8A1, TMEM177, RASL10B, SHLD1, YRDC, IFNG, SENP3, C11orf52, PARP16, NFYA, FATE1
Column: 41392_2023_1511_MOESM2_ESM.xlsx-E6b_Regulatory_unit_top_genes-Unnamed_1923
Caption: to various clusters using well-established sets of marker genes (Fig. 3c and Supplementary Data **1**)  Supplementary Data 1

Genes (39): ZMYM3, FMN2, ZNF594, ARV1, WFS1, E2F6, WASHC2C, BIN1, CEP57, JOSD1, ZNF839, COL28A1, TUT7, GEMIN2, PIKFYVE, ZDHHC14, PGAP1, NIBAN3, MBP, NREP, ZNF484, HBS1L, IWS1, SIMC1, UQCC1, C19orf44, LDHD, C8orf88, NEURL1, CFAP418, ZNF747, TSPYL5, CLEC2D, PGGT1B, PCDH9, CCDC8, PORCN, FKBP5, ZNF81
Column: 41392_2023_1511_MOESM2_ESM.xlsx-E6b_Regulatory_unit_top_genes-Unnamed_1924
Caption: to various clusters using well-established sets of marker genes (Fig. 3c and Supplementary Data **1**)  Supplementary Data 1

Genes (39): DONSON, THY1, RAD18, ZC3H11A, KLHL8, LGALSL, FNTB, UBTD2, PRKCI, WWC1, GBF1, DPY19L3, LRRC40, ANKFY1, GRAMD4, SAA2, REG4, PDSS2, MACO1, SGMS1, LCOR, PUS1, CHD1L, FAM111B, FAM20A, EMSY, DHTKD1, NUDT18, SZT2, HNF4G, H4C16, EXOSC9, SMPD3, CLCN3, E2F6, EBLN2, CSNK1G3, ZDHHC9, TLN2
Column: 41392_2023_1511_MOESM2_ESM.xlsx-E6b_Regulatory_unit_top_genes-Unnamed_1925
Caption: to various clusters using well-established sets of marker genes (Fig. 3c and Supplementary Data **1**)  Supplementary Data 1

Genes (41): ZP3, IRX2, CILP, BICRA, OR6N2, PNLDC1, CLDN23, RFXAP, ADM, SPIB, NCR3, SNX9, UBE2V1, FAM20A, DMRT3, LGALS9C, FMO3, OR9A2, HOXB3, PLCXD2, SPNS3, MIXL1, ZNF189, RASD1, DLX5, PLCXD1, EID2B, KCNC2, CDC42BPG, CDKN1A, MT3, TNIP3, HLX, MPV17L2, TGDS, DUSP4, PAX1, KCTD4, ADRA2A, EFNA3, SRARP
Column: 41392_2023_1511_MOESM2_ESM.xlsx-E6b_Regulatory_unit_top_genes-Unnamed_1926
Caption: to various clusters using well-established sets of marker genes (Fig. 3c and Supplementary Data **1**)  Supplementary Data 1

Genes (41): GRHL3, TBC1D23, GJA4, PROCR, DAPK2, PYROXD2, BMPR1A, MORC2, SAP30L, TEX14, LDLRAP1, SUGCT, RAP2A, CRHBP, GNAL, SPOCD1, PDE6G, FAM161B, COXFA4L2, S100A8, LAT, PLA2G7, RECQL, F11, CLK4, KCTD1, PTPN7, FLVCR2, FOXJ2, YAP1, CXCL12, XKR3, ICAM1, RHCE, SMG5, CAD, CDPF1, ACRBP, CSRP2, AKAP5, ALS2CL
Column: 41392_2023_1511_MOESM2_ESM.xlsx-E6b_Regulatory_unit_top_genes-Unnamed_1927
Caption: to various clusters using well-established sets of marker genes (Fig. 3c and Supplementary Data **1**)  Supplementary Data 1

Genes (38): RIPPLY3, PTPRZ1, IGSF21, JAM3, POLR1G, DACT2, SLC16A5, KATNA1, B3GAT3, DOLK, ZNF649, PIWIL4, FPR2, HNRNPCL1, GPRASP2, LILRA4, PPP3CB, KRT1, H1-4, BNC2, CCL2, RNASE4, FASTKD2, NR5A1, HLTF, INKA1, SLC25A38, ANKRD2, NTF3, LMBR1L, NPPC, IRX1, ERCC2, EXT2, SETD4, ZNF729, HYI, PERM1
Column: 41392_2023_1511_MOESM2_ESM.xlsx-E6b_Regulatory_unit_top_genes-Unnamed_1928
Caption: to various clusters using well-established sets of marker genes (Fig. 3c and Supplementary Data **1**)  Supplementary Data 1

Genes (34): AXDND1, EDN3, SLC13A4, BAALC, ZNF620, RPS6KL1, FRMPD1, SULF2, TAF8, CCDC13, GSTCD, FOXP4, ZNF607, FOXO3, HSF2, MON1B, NELL2, JPH3, ZNF282, CXCL9, JADE1, PHACTR3, CYS1, ASB2, HSPB7, EDC3, CD200R1L, SNPH, PHB1, AK4, UST, DLX1, GIMAP5, PABPC3
Column: 41392_2023_1511_MOESM2_ESM.xlsx-E6b_Regulatory_unit_top_genes-Unnamed_1929
Caption: to various clusters using well-established sets of marker genes (Fig. 3c and Supplementary Data **1**)  Supplementary Data 1

Genes (42): ASNSD1, COQ5, MXRA5, URB2, N4BP2L2, GCLM, DUOXA2, ORC5, EXOC3L2, ASPHD2, CLEC11A, RNPC3, FAM229A, APOL3, PARS2, ZNF140, ARL17A, HCN3, POGZ, WARS2, DDX17, SLC37A3, GBP4, VCAN, ABCD4, FOXG1, LRRK1, MED17, TBC1D17, CAPRIN2, ATG2B, FBXO38, FAM135A, HDAC9, RAB11FIP5, ESCO1, TRNT1, ZNF420, EDA, GDF10, DUOX2, BAK1
Column: 41392_2023_1511_MOESM2_ESM.xlsx-E6b_Regulatory_unit_top_genes-Unnamed_1930
Caption: to various clusters using well-established sets of marker genes (Fig. 3c and Supplementary Data **1**)  Supplementary Data 1

Genes (35): COL21A1, OBSL1, LPAR3, CCK, HLA-G, PNLDC1, ZP3, MROH9, C3orf70, NKAIN2, CRLF3, TESK2, TRIP13, L1TD1, CLIC5, FBXL14, ITK, TRABD2A, AXDND1, BTNL3, CEP70, ZNF398, ZFP3, MID2, DNAI3, ACAP1, CYP2D6, ERP27, ZNF843, TRIM71, ALDH1L1, FKBP14, ERO1A, SLC2A4, RANBP6
Column: 41392_2023_1511_MOESM2_ESM.xlsx-E6b_Regulatory_unit_top_genes-Unnamed_1931
Caption: to various clusters using well-established sets of marker genes (Fig. 3c and Supplementary Data **1**)  Supplementary Data 1

Genes (44): SOCS1, EBF4, NAB2, TPSD1, RFX1, DPAGT1, CDK2AP1, EHHADH, SDSL, MPP1, HCAR3, TIMP1, CCL2, SGCA, CSF1, OTOA, SAMSN1, ECM2, SDR16C5, NHS, TBX21, TAGLN, ZFP36L2, ZNF681, XCL2, CD1C, FDPS, KPNA2, IGSF9, MPPED1, TMEM43, GSTM5, TLR8, FCGR2B, CCNE2, BACC1, MATK, TEAD2, XCL1, PHKA1, CROT, CD300A, LGMN, NTF3
Column: 41392_2023_1511_MOESM2_ESM.xlsx-E6b_Regulatory_unit_top_genes-Unnamed_1932
Caption: to various clusters using well-established sets of marker genes (Fig. 3c and Supplementary Data **1**)  Supplementary Data 1

Genes (40): MTR, RELT, PHETA2, SOAT1, TRAF6, HBEGF, ZNF814, ZNF367, KIAA1328, TARS1, PDE6G, ZNF467, PLPP6, RASGRP1, ACTR8, PARP16, RPAIN, VAPB, NCBP3, TRIM5, NISCH, GINS2, GHRL, AJUBA, TMEM268, DNAJC28, RNF150, IL17RE, ZBTB35, BCL9, SGSH, INTS5, CRYZL1, POU6F1, TRIM59, ZNF786, H4C3, MSH6, NBAS, TSPYL2
Column: 41392_2023_1511_MOESM2_ESM.xlsx-E6b_Regulatory_unit_top_genes-Unnamed_1933
Caption: to various clusters using well-established sets of marker genes (Fig. 3c and Supplementary Data **1**)  Supplementary Data 1

Genes (43): GTPBP3, TBC1D7, CLU, NUP88, KLHL28, ARRDC2, CDH20, PCK2, PF4V1, CREB5, HDGFL2, FXYD2, CD96, TIMELESS, APOL1, FAM110B, PDGFRB, VLDLR, PSMD13, WFDC1, PAQR7, ZNF284, TMCO4, H3C13, ZFP64, GSPT2, RGS5, METTL26, CNGA1, RAD51AP1, RNF128, SOHLH2, COXFA4L2, PLXDC1, SYT8, SDK1, SF3A2, ECD, DEPTOR, DKK3, RAB11FIP1, SF3B3, MTFP1
Column: 41392_2023_1511_MOESM2_ESM.xlsx-E6b_Regulatory_unit_top_genes-Unnamed_1934
Caption: to various clusters using well-established sets of marker genes (Fig. 3c and Supplementary Data **1**)  Supplementary Data 1

Genes (33): ADPRHL1, CFAP47, SMS, GLT1D1, ZNF516, OBSL1, MLLT1, INTS4, IFIT1, AGBL4, FAM76B, SLC10A3, ZNF662, MX2, RC3H1, RAPGEF6, MIER2, RSAD2, HESX1, NT5C3A, ULK4, TTL, WRAP73, AKR1C1, KIAA0319, VEGFA, ARSA, CPLANE2, TNFRSF12A, IFIT2, GBGT1, TMPRSS7, MTHFS
Column: 41392_2023_1511_MOESM2_ESM.xlsx-E6b_Regulatory_unit_top_genes-Unnamed_1935
Caption: to various clusters using well-established sets of marker genes (Fig. 3c and Supplementary Data **1**)  Supplementary Data 1

Paper: PMC10256976 (part 36 of 42)
